Source: Rummagene, which extracts columns of genes from supplementary tables. Genes are given as human symbols even where the study used another organism, and not in the table's order.

Genes (7): CAV1, EZH2, GAPDH, GPX4, HMOX1, IFNGR1, PTGS2
Column: v1.xml-Table_2-Gene

Paper: PMC13751467
